Paper: PMC7764560
Gene lists read by software from the paper's tables and supplementary files (Rummagene). Names were converted to human gene symbols, whatever the organism studied; row order is not kept.

Column: ott-13-13041.nxml--Gene_Symbol
Caption: PHF8, PIGA, ACACB, NEURL1 and PRKACB were the top ten DEmRNAs with highest degree (**Table 1**)  List of Ten Hub Genes Identified in the PPI NetworkUBE2BLAMP2B3GNT2PHF8TAF9BPIGAACACBEFNA1NEURL1PRKACB
Genes (10): ACACB, B3GNT2, EFNA1, LAMP2, NEURL1, PHF8, PIGA, PRKACB, TAF9B, UBE2B
